Paper: PMC10106648
Gene lists read by software from the paper's tables and supplementary files (Rummagene). Names were converted to human gene symbols, whatever the organism studied; row order is not kept.

Column: Table_1.docx-0-whole_exons
Caption: to hybridize the DNA libraries, and their selected regions and genes are listed in **Supplementary Tables 1**  Click here for additional data file
Genes (119): ABCA13, ABL1, ACTG1, AFF3, ALK, ANKRD30A, ARAF, ARHGAP29, ASXL2, ATM, AURKB, BCL11A, BCOR, BIRC2, BTLA, CACNA1D, CBR1, CD33, CDC73, CDKN2B, CHD3, CKS1B, CNTN5, CPS1, CSMD1, CTCF, CYBA, CYP3A5, DLC1, DNMT3A, DPYD, EIF2AK3, ELN, EMSY, EPHA5, EPPK1, ERRFI1, ETV6, EWSR1, FANCD2, FAP, FGF23, FGFR1, FMR1, FOXA1, FXR1, GKN2, GNAS, GPC3, H1-2, H2BC11, H3-3A, HOXA13, HSPA8, IDH1, IGSF10, IMPG1, ITK, JAK1, KDM3B, KRAS, LAMA2, LRP5, MAGOH, MDM2, MEF2C, MMP2, MSH2, MSH3, MTHFR, MUTYH, MYO3A, NCOR2, NF2, NLRC3, NSD3, NTM, NTRK1, OPCML, PABPC1, PAX7, PDE4DIP, PDK1, PIK3R3, PLK1, PMS2, POLD1, PPP1R17, PRKCB, PTGS1, PTPRK, RAD50, RANBP2, RET, RHOH, RPL22, RUNX1, SBDS, SETDB1, SI, SLIT1, SLX4, SOD2, SRC, SRD5A2, SUCLG1, TAF1L, TCF4, TGFBR1, TGFBR2, TLR4, TMPRSS2, TPR, TSC2, TSHZ2, TYR, USP6, XPC, ZIC3

Column: Table_1.docx-0-Unnamed_1
Caption: to hybridize the DNA libraries, and their selected regions and genes are listed in **Supplementary Tables 1**  Click here for additional data file
Genes (118): ABCB1, ABL2, ACTG2, ADGRA2, AFF4, AGO3, ANKRD30B, ARHGAP35, ARID1A, ATIC, AXIN1, BCL11B, BCL2L11, BIRC3, BLM, BRCA1, BUB1, CACNA1E, CASP8, CBR3, CD5L, CDH1, CDKN2C, CHD4, CLCC1, CNTNAP1, COL26A1, CREB3L1, CSMD3, CTNNA1, CYP19A1, DCC, DMD, DRGX, EGFR, EPHB2, EPS15, ESR1, EZR, FANCG, FASLG, FGF3, FGFR2, FN1, FOXL2, FYN, GLB1L3, GRIN2A, H1-3, H2BC12, H3-5, HOXA3, HSPD1, IDH2, IKBKE, ING1, ITSN1, JAK2, KEL, KMT2C, LCP1, LRP1B, LRP6, MAML2, MDM4, MGA, MMP11, MSH6, MTRR, MYC, NAP1L1, NCSTN, NOD1, NOTCH1, NTRK2, NTRK3, OR11G2, PABPC3, PBX1, PDGFB, PHF6, PIP5K1A, PLXNA1, POLE, PPARG, PPP2R1A, PRKCI, PTGS2, PTPRO, RAD51, RASA1, RHEB, RHOT1, RPTOR, SCUBE2, SDHA, SF1, SIN3A, SLIT2, SMAD2, SOS1, SRGAP1, STAG2, SUCLG2, TAL1, TCL1A, TGFBR3, TLX3, TMEM127, TPM3, TRAF5, TSHZ3, TYRP1, USP8, VEGFA, WIPF1, XRCC1, ZNF217

Column: Table_1.docx-0-Unnamed_2
Caption: to hybridize the DNA libraries, and their selected regions and genes are listed in **Supplementary Tables 1**  Click here for additional data file
Genes (116): ABCC1, ACVR1B, ACVR2A, AHNAK, ANKRD36B, ARID1B, ARID4B, ATP12A, AXIN2, BCL2A1, BMPR1A, BMPR2, BRAF, BRCA2, CADM2, CBFB, CDA, CDK12, CEBPA, CHD6, CLDN18, CNTNAP5, CSNK1A1, CTNNB1, CYP1B1, DDX3X, DNAH6, DTX1, EIF3A, ELAC2, EPC1, EPHB6, ERBIN, EXT1, F8, FANCM, FAT3, FGF4, FGFR1, FGFR3, FNDC4, FOXP1, FZD1, GLI1, GPX1, H1-4, H2BC17, HCLS1, HDAC1, HOXA9, HSPH1, IFNG, IKZF1, INHBA, JAK3, JARID2, KIF5B, KNSTRN, LEF1, LRRC7, LRTM3, MAML3, MAP2K1, MED12, MIB1, MN1, MPL, MUC5B, MYCL, NAV3, NDRG1, NOS3, NOTCH2, NUMA1, OR2T4, PAG1, PALB2, PC, PDILT, PIK3CA, PKD1L2, PLXNB2, POT1, PPP6C, PRKDC, PTK2, PTPRT, RAD51B, RAF1, RASGRP1, RHOA, RIT1, RSPO2, SDHAF2, SEC31A, SF3A1, SLC16A1, SMAD3, SMAD4, SOX10, SRGAP3, STAT3, SULT1A1, TBL1XR1, TCP11, TGM2, TMEM132D, TMPRSS2, TRERF1, TTF1, U2AF1, VDAC2, VHL, WNK1, YBX1, ZNF384

Column: Table_1.docx-0-Unnamed_3
Caption: to hybridize the DNA libraries, and their selected regions and genes are listed in **Supplementary Tables 1**  Click here for additional data file
Genes (119): ABCC11, ACVRL1, AKAP9, AKT1, APEX1, ARID2, ARNT, ATP11B, AXL, BCL2L11, BNC2, BRAF, BRCA1, CAMTA1, CBL, CCNA1, CDH11, CDK4, CHD8, CHEK1, CILK1, CLP1, COL1A1, CRLF2, CSNK1G3, CUL3, CYP1A1, DDX5, DNAJC11, DUSP22, EIF4G3, EME2, EPHA1, ERBB2, ERCC2, EXT2, FAM131B, FAS, FAT4, FGF6, FGFR2, FGFR4, FOXA2, FUBP1, G3BP1, GLI2, GRB7, H2AC6, H3C2, HCN1, HDAC4, HOXC13, IFNGR1, IKZF2, INPP4A, KALRN, KDM5A, KLB, LGALS8, LRRK2, MAP2K2, MAP3K13, MEN1, MIOS, MLH1, MNDA, MRE11, MYB, MYCN, NBPF1, NCOA4, NEB, NOTCH3, NQO1, NUP107, NUTM1, OR4A15, PAK1, PAX5, PCDH18, PER1, PIK3CB, PKHD1, PMS1, POLQ, PPM1D, PRAM1, PRRX1, PTPN13, PTPRU, RAD51C, RBL1, RET, RICTOR, RNF213, RSPO3, SDHB, SEMA3A, SF3A3, SLC1A2, SMARCA4, SMC1A, SOX17, SRSF2, STK11, SUZ12, TBX15, TEC, THBS1, TNFAIP3, TNN, TRIM24, TTL, UBE2D2, VEZF1, WNT5A, WT1, YY1AP1, ZNF521

Column: Table_1.docx-0-Unnamed_4
Caption: to hybridize the DNA libraries, and their selected regions and genes are listed in **Supplementary Tables 1**  Click here for additional data file
Genes (119): ABCC2, ADAM29, AKT2, ALB, APOBEC3B, ASCL4, ASXL1, ATP1A1, B2M, BCL3, BPTF, BRCA1, BRD4, C1QA, CAPN7, CCNB3, CCND1, CDH18, CDK6, CHD9, CHEK2, CLSPN, COL2A1, CRNKL1, CSNK2A1, CYLD, CYP2A13, DEK, DNM2, DYSF, ELF1, EP300, EPHA4, ERBB3, ESR2, EZH2, FAM135B, FAT1, FCGR1A, FGFR3, FH, FKBP5, FOXO3, G3BP2, GAB2, GLI3, GRM3, H2AC11, H4C9, HDAC9, HGF, HOXD11, IFITM1, IGF1R, IKZF3, INPP5D, KAT6A, KDM5C, KLF4, LIFR, LYN, MAP2K4, MAPK3, MET, MKI67, MLH3, MNX1, MS4A1, MYBL2, MYD88, NCAM2, NFATC4, NOTCH2, NOTCH4, NR1I2, NUP210, OR4C6, PAK3, PBRM1, PCLO, PGR, PIK3CG, PLAC8, PMS2, POLR2B, PRDM1, PRKAR1A, PRX, PTPN2, RAB35, RAD51D, RECQL4, RINT1, ROBO1, ROS1, RUNX1T1, SDHC, SEMA3E, SF3B1, SLC22A16, SMARCB1, SMC1B, SPEN, SRSF7, SUFU, SVEP1, TBX22, TENM3, THBS2, TNPO1, TOP1, TRIM58, TUBA3C, UBR5, VIM, WSCD2, XPO1, ZBTB16, ZNF638

Column: Table_1.docx-0-Unnamed_5
Caption: to hybridize the DNA libraries, and their selected regions and genes are listed in **Supplementary Tables 1**  Click here for additional data file
Genes (116): ABCG2, ADAMTS5, ADGRL2, AKT3, AMER1, AMOT, ARAP3, ASH1L, ATM, ATP2B3, BAP1, BCL9, BRCA2, BRD2, C1S, CARD11, CCND2, CCT3, CD74, CDH23, CDK8, CHFR, CIC, CLTC, COL5A1, CRTC1, CTLA4, CYP2C19, DAXX, DHX35, DNMT1, EBF1, ELF3, ELOC, EPAS1, EPHA7, ERBB4, ETS1, FAT2, FCGR2B, FLCN, FLG, FOXQ1, GABRA6, GALNT12, GMPS, GSK3B, H2AC16, HECW1, HLF, HNF1A, HOXD13, IFITM3, IL1RAPL1, IL7R, INPPL1, KAT6B, KDM6A, KIF5B, KLHL6, LZTS1, MAP3K1, MCC, MITF, MPO, MRTFA, MSH2, MYH10, NBN, NCF2, NFE2L2, NPM1, NR2F2, NTRK1, NUP98, OR5L2, PCK1, PCSK6, PHF1, PIK3R1, PLAG1, POM121, PRDM16, PRKN, PSG2, PTCH1, PTPRB, RAC1, RAF1, REL, RNASEL, ROBO2, RSPO2, RUNX2, SDHD, SEMA6A, SFPQ, SLC67A1, SMARCE1, SMURF2, SPOP, SSX1, SYK, SYNCRIP, TERT, THRAP3, TOP2A, TOP2B, TRIO, TUBB3, UGT1A1, WASF3, WWOX, XRCC2, ZC3H11A, ZNF750

Column: Table_1.docx-0-Unnamed_6
Caption: to hybridize the DNA libraries, and their selected regions and genes are listed in **Supplementary Tables 1**  Click here for additional data file
Genes (116): ABRAXAS1, ACACA, ADCY1, ALK, ANGPT1, ARFGEF1, ASMTL, ATR, BARD1, BAZ2B, BCLAF1, BRD3, BRD4, C3orf70, CASP1, CCND3, CCT5, CDK13, CDKN1A, CHI3L1, CNOT3, COL5A2, CREBBP, CRYBG3, CTNNA2, CYP2C8, DDR1, DHX9, DOCK2, ECT2L, EGFR, ELF4, EPCAM, EPHB1, ERCC1, ETV1, FBXW7, FCRL4, FLI1, FLT1, FRG1, GATA2, GATA3, GNA12, GSTM5, H2AC17, HERC2, HMCN1, HOXB13, HSD3B1, IGF2, IL21R, INPP4B, IRF4, KCNJ5, KDR, KIT, KLK1, LPP, MACF1, MAPK1, MCM3, MLH1, MSH3, MSH4, MYH11, NCF4, NCOR1, NFE2L3, NR4A2, NRAS, NTRK2, NUTM2A, OBSCN, OR6F1, PARP1, PCSK7, PDCD1LG2, PIK3C2A, PIK3R2, PLCB1, POM121L12, PREX2, PSIP1, PTCH2, PTPRD, RAC2, RARA, RELN, RNF43, ROBO3, RXRA, SERP2, SERPINB3, SGCZ, SLC22A2, SLC34A2, SMO, SNCAIP, SPRR3, STAG1, SYNE1, TBX3, TCERG1, TFDP1, TJP1, TP53, TP53BP1, TRPC5, TUSC3, UMPS, WDR90, WWP1, XRCC3, ZFP36L1, ZNF804B

Column: Table_1.docx-0-Unnamed_7
Caption: to hybridize the DNA libraries, and their selected regions and genes are listed in **Supplementary Tables 1**  Click here for additional data file
Genes (116): ACIN1, AFF1, ANK3, APC, ARFGEF2, ASPM, ATRX, BBS9, BCL2, BCORL1, BRIP1, BRSK1, CASQ2, CCNE1, CCT6B, CDKN1B, CHD1, CHN1, CNOT4, COL5A3, CRKL, CSF1, CTNND1, CYP2D6, DDR2, DIAPH1, DOCK7, EEF1A1, ELL, EML4, EPHA2, EPHB4, ERCC3, ETV5, FANCA, FCGR2A, FGF10, FLNC, FLT3, FRMPD4, GFRAL, GNA11, GNA13, GSTP1, HEY1, HNRNPDL, HRAS, HSD3B2, IGF2R, IL6, IRF2, IRF6, KCNQ2, KEAP1, KRTAP5-5, LRP2, LSMEM1, MAD1L1, MAML2, MAX, MDH2, MLH3, MLLT3, MSH6, MSN, MYH14, NCK1, NDUFA13, NIN, NRP2, NSD1, NTRK3, OGDH, P2RY8, PASK, PDCD1, PDGFRA, PIK3C2B, PLCG1, PMS1, POTEG, PRF1, PSMB1, PTEN, PTPRF, RAD21, RB1, RFC1, ROCK1, ROS1, RYR1, SERPINA7, SERPINB4, SH3PXD2A, SLC22A3, SNTG1, SOX2, SPSB4, STAT1, TAF1, TCF12, TCF7L2, TENT5C, TERT, TFDP2, TLE1, TP63, TP73, TRRAP, TXNIP, UPF3B, WDTC1, WWP2, ZFHX3, ZFP36L2, ZNF814

Column: Table_1.docx-0-Unnamed_8
Caption: to hybridize the DNA libraries, and their selected regions and genes are listed in **Supplementary Tables 1**  Click here for additional data file
Genes (114): ACTB, AFF2, ANKRD27, AR, ARHGAP26, ASTN1, AURKA, BCAS1, BCL2L1, BCR, BRINP3, BRWD1, BTK, C8orf34, CBLB, CD22, CD274, CDKN2A, CHD1L, CIITA, CNTN1, COPS2, CSF1R, CSF3R, CUX1, CYP3A4, DICER1, DIS3L2, DOT1L, EGR3, ELMO1, EPHA3, EPOR, ERG, ETV6, FANCC, FCGR3A, FGF14, FLT4, FMN2, FUS, GIGYF1, GNAQ, GNG2, GUSB, H2BC5, HIP1, HOXA11, HSP90AA1, HSP90AB1, IGLL5, IL6ST, IRS2, ITGB3, KDM2B, KIT, KMT2A, L3MBTL1, LRP4, MAGI2, MCL1, MECOM, MET, MLLT6, MSR1, MTOR, MYH9, NCOA2, NF1, NKX3-1, NRXN1, NSD2, NTHL1, OMD, P4HB, PAX3, PDCD11, PDGFRA, PDGFRB, PIK3C2G, PLCG2, PMS2, POU2AF1, PRKAA1, PSMB5, PTPN11, PTPRJ, RAD54B, RBM10, RGS3, RPGR, RPS6KB1, RYR2, SETBP1, SETD2, SHH, SLCO1B3, SNX29, SOX9, SPTA1, STAT5A, TAF15, TCF3, TET2, TFE3, TLL2, TPM3, TSC1, TSHR, TYMS, USH2A, XBP1, ZFPM2, ZMAT3

Column: Table_1.docx-1-whole_exons
Caption: to hybridize the DNA libraries, and their selected regions and genes are listed in **Supplementary Tables 1**  Click here for additional data file
Genes (11): AKT1, ALK, CDK4, FBXW7, FGFR3, MAP2K2, MLH1, PIK3CA, ROS1, TSC2, VHL

Column: Table_1.docx-1-Unnamed_1
Caption: to hybridize the DNA libraries, and their selected regions and genes are listed in **Supplementary Tables 1**  Click here for additional data file
Genes (10): APC, ATM, CDK6, FGFR1, FGFR3, FLT3, MSH2, MTOR, PMS2, SMARCA4

Column: Table_1.docx-1-Unnamed_2
Caption: to hybridize the DNA libraries, and their selected regions and genes are listed in **Supplementary Tables 1**  Click here for additional data file
Genes (10): AR, BRAF, CDKN2A, HRAS, KIT, MSH6, NTRK1, PDGFRA, PTCH1, SMO

Column: Table_1.docx-1-Unnamed_3
Caption: to hybridize the DNA libraries, and their selected regions and genes are listed in **Supplementary Tables 1**  Click here for additional data file
Genes (10): BRCA1, CTNNB1, DDR2, IDH1, KRAS, NF1, PDGFRA, PTEN, PTPN11, STK11

Column: Table_1.docx-1-Unnamed_4
Caption: to hybridize the DNA libraries, and their selected regions and genes are listed in **Supplementary Tables 1**  Click here for additional data file
Genes (10): BRCA2, EGFR, ESR1, IDH2, MAP2K1, NRAS, RAF1, RB1, RET, TP53

Column: Table_1.docx-1-Unnamed_5
Caption: to hybridize the DNA libraries, and their selected regions and genes are listed in **Supplementary Tables 1**  Click here for additional data file
Genes (10): CCND1, ERBB2, FGFR2, JAK2, MET, NTRK1, RET, ROS1, SRC, TSC1
